Paper: PMC7922891
Gene lists read by software from the paper's tables and supplementary files (Rummagene). Names were converted to human gene symbols, whatever the organism studied; row order is not kept.

Column: ijerph-18-01997.nxml--Gene_Symbol
Caption: **Table 2**  Selected genes showing differential hybridization results in Setleis versus control human lymphoblastsPRKCHSMU1BCAT1LPXNTAS2R50RAB31RHOBTB3NPIPB4GIMAP6CCR1SNX33MUC13LCE2DREXO1L1P
Genes (13): BCAT1, LCE2D, MUC13, LPXN, TAS2R50, RHOBTB3, SMU1, SNX33, RAB31, PRKCH, CCR1, NPIPB4, GIMAP6
